Paper: PMC3710315
Source: Rummagene, which extracts columns of genes from supplementary tables. Genes are given as human symbols even where the study used another organism, and not in the table's order.

Column: jkst-2-e23092.nxml--Target_gene
Caption: Another fat secreted hormone, lipocalin-2, appears to be regulated by STAT1. As indicated in **Table 2**  Table 2. STAT target genes in mature adipocytesFASaP2AOXPDK4AdiponectinLPLLipocalin-2
Genes (5): FABP4, LPL, PDK4, FAS, ACOX1
